Gene lists read by software from the paper's tables and supplementary files (Rummagene). Names were converted to human gene symbols, whatever the organism studied; row order is not kept.

Genes (23): CTNNB1, STK11, EGFR, HRAS, IDH1, PTEN, FGFR2, KEAP1, ALK, IDH2, ROS1, MET, NRAS, MAP2K1, RET, FGFR3, FGFR4, TP53, FGFR1, KRAS, ERBB2, PIK3CA, BRAF
Column: pore-30-1611590.nxml-TABLE_1-Gene

Genes (27): CTNNB1, TP53, BRAF, FGFR2, MAP2K1, IDH2, RET, NRAS, ERBB2, PIK3CA, PTEN, HRAS, ALK, KRAS, FGFR4, KEAP1, EGFR, ROS1, NTRK1, NTRK3, STK11, MET, IDH1, FGFR1, NTRK2, GEN1, FGFR3
Column: Table3.XLSX-Sup_Table_2_Panel_information-Supplemental_Table_3_Detailed_ArcherDX_VariantPlex_nNGM_v2_panel_information

Genes (21): NTRK2, CTNNB1, STK11, FGFR3, IDH1, NRAS, EGFR, NTRK1, PIK3CA, FGFR2, FGFR1, MAP2K1, MET, PTEN, ROS1, KRAS, TP53, RET, BRAF, ERBB2, KEAP1
Column: Table1.XLSX-Sup_Table_1_Comparison_details-Unnamed_12; Table1.XLSX-Sup_Table_1_Comparison_details-Unnamed_37

Genes (7): KRAS, PIK3CA, EGFR, NRAS, MET, CTNNB1, BRAF
Column: Table5.XLSX-Sup_Table_5_Horizon_control-Unnamed_1

Paper: PMC11006983
